Source: Rummagene, which extracts columns of genes from supplementary tables. Genes are given as human symbols even where the study used another organism, and not in the table's order.

Genes (22): H2BC1, CTSD, ECM1, SPMIP7, SLC2A14, SERPINA5, FAM161A, SPACA3, CYLC1, SPA17, RANBP1, SPATA31D1, ANXA2, PGK2, SPATA31E1, SPATA31H1, TEX101, GAPDHS, BAG6, TKTL2, AKAP4, SPAG11B
Column: v1.xml-Table_1-Proteins

Paper: PMC11426281
